Paper: PMC7313148
Source: Rummagene, which extracts columns of genes from supplementary tables. Genes are given as human symbols even where the study used another organism, and not in the table's order.

Column: 7165893.f1.xlsx-CircRNA_expression_profiling-Gene_symbol
Caption: Sequencing identified a total of 1,172 circRNAs, and the details on total circRNA expression profiling were shown in supplementary data  Click here for additional data file
Genes (830): AAGAB, AASS, AATF, ABCA6, ABCC1, ABHD2, ABI1, ABI3BP, ACSL3, ACVR2A, ADAMTS17, ADAMTS6, ADARB1, ADD3, ADGRL3, AEBP2, AFF1, AFF2, AFF4, AFTPH, AGGF1, AGK, AGTPBP1, AHNAK2, AKAP10, AKAP12, AKAP7, AKT3, AMD1, ANKAR, ANKH, ANKIB1, ANKRD12, ANKRD13C, ANKRD17, APBB2, APLF, APOOL, APPL1, ARCN1, ARFGEF1, ARFGEF2, ARHGAP10, ARHGAP12, ARHGAP26, ARHGAP5, ARHGEF12, ARHGEF28, ARID1A, ARID1B, ARL13B, ARL8B, ASAP1, ASH1L, ASH2L, ASPH, ASXL1, ATAD2B, ATF7IP, ATM, ATP2B4, ATP2C1, ATP5F1C, ATP6V0A1, ATP9A, ATRX, ATXN1, ATXN10, ATXN2, AUTS2, AXL, BABAM1, BACE2, BACH1, BANP, BARD1, BBS9, BBX, BCLAF3, BICRAL, BIRC2, BMP1, BMPR2, BNC2, BOC, BPTF, BRAF, BRD10, BRWD1, BTAF1, BTBD10, BTBD7, C1orf50, C6orf136, CACHD1, CAMLG, CAMSAP1, CAMSAP2, CANX, CAPRIN1, CAPZA1, CARD6, CARF, CASK, CBFA2T2, CBL, CCDC102B, CCDC126, CCDC14, CCDC66, CCDC7, CCDC9, CCDC90B, CCSER2, CCT2, CCZ1, CCZ1B, CD109, CDC14B, CDC42BPA, CDC42BPB, CDK13, CDK14, CDK8, CDR2, CDYL, CDYL2, CEP112, CEP192, CEP350, CEP70, CEP85L, CEPT1, CHD1L, CHD9, CHSY1, CLASP1, CLASP2, CLEC16A, CLIP1, CLIP2, CLNS1A, CLPX, CNOT2, CNTLN, CNTRL, COBLL1, COG2, COG3, COL11A1, COL14A1, COL5A1, COPA, COPZ2, CORO1C, CPSF6, CRBN, CREBBP, CREBRF, CRIM1, CRKL, CSGALNACT2, CSNK1G3, CSPP1, CUL3, CUL5, CUX1, DCUN1D4, DDX17, DDX21, DDX3Y, DDX6, DEGS1, DEK, DENND4A, DENND4C, DGKD, DHDDS, DLC1, DNAAF11, DNAH14, DNAI4, DNAJC16, DNAJC2, DNAJC3, DNAJC6, DOCK1, DOCK11, DOP1B, DYM, DYNC1H1, DYNC1LI2, DYNC2H1, DYNC2I1, DYRK1A, ECPAS, EDIL3, EEF1AKMT1, EFCAB13, EHBP1, EIF2S2, EIF4G3, ELF1, ELF2, ELK4, ELMOD3, ELP3, EMB, EMC2, EMILIN2, EMSY, ENPP1, EP300, EPB41L2, EPB41L5, EPHB4, EPS15, ERBIN, ERC1, ERCC6L2, ERICH1, ESYT2, ETFA, ETV6, EVI5, EXOC6B, EXOSC1, EZH1, FAM114A2, FAM120A, FAM13B, FAM193A, FAM193B, FAM228B, FANCL, FARSA, FAT1, FAT3, FBXL13, FBXL5, FBXO7, FBXW4, FBXW7, FCHO2, FCHSD2, FGD4, FGD6, FGGY, FIP1L1, FKBP3, FKBP5, FKBP8, FLI1, FN1, FNDC3A, FNDC3B, FNIP1, FOCAD, FOXJ3, FOXK2, FOXN3, FOXO1, FOXO3, FOXP1, FRYL, FTO, FUNDC1, FUT8, G3BP1, GALK2, GAPVD1, GCNT1, GDI2, GIN1, GLG1, GLI3, GLIS2, GLIS3, GLS, GNB1, GNB4, GOLM2, GOLPH3, GON4L, GOSR1, GPBP1, GPBP1L1, GRHPR, GSE1, GSK3B, HABP4, HADHB, HAS2, HAT1, HECTD1, HECTD2, HERC1, HERC4, HIBADH, HIPK2, HIPK3, HMGCS1, HNRNPC, HNRNPM, HOMER1, HOOK3, HP1BP3, HPS5, HTT, HUWE1, HYCC1, IBTK, ICA1, IDE, IFFO1, IFNGR2, IFT46, IGF2R, ILF2, ILKAP, ILRUN, INTS6L, INTU, IQGAP1, IRAK3, ITCH, ITFG2, JCAD, KANK2, KANSL1, KANSL1L, KATNAL1, KATNAL2, KCNK2, KCTD3, KDM4C, KDM8, KIAA1217, KIDINS220, KIF3B, KIFAP3, KLHDC1, KLHDC10, KLHL24, KLHL8, KMT2C, KMT2E, KPNA5, KRABD5, KTN1, LARP1B, LARP4, LCLAT1, LDLRAD3, LEPROTL1, LIFR, LMBR1, LMBR1L, LMO7, LMTK2, LONP2, LPAR1, LPGAT1, LRBA, LRCH3, LRP6, LTBP2, LYPLAL1, LZIC, MAGED1, MALT1, MAML2, MAN1A2, MAN2A1, MANBA, MAP3K1, MAP3K4, MAP3K5, MAPK1, MAPK8, MAPK9, MAPKAP1, MARK4, MBNL1, MBOAT2, MBTD1, MCTP1, MDN1, MED13, MED13L, MED4, MEIS3, MESD, METTL25, METTL3, METTL6, MFSD8, MGA, MIB1, MID2, MIER1, MIGA1, MIMS1, MINDY3, MITD1, MKLN1, MLH3, MNAT1, MNT, MORC3, MRPS35, MRRF, MTR, MTUS1, MVP, MYCBP2, MYO9A, MYO9B, MYOF, N4BP2L2, NAB1, NBAS, NBPF1, NCKAP1, NCOA1, NCOA2, NCOA3, NDUFA10, NDUFS1, NECTIN3, NEK4, NEMF, NFAT5, NFATC1, NFATC3, NFIB, NFIX, NIPBL, NNT, NOPCHAP1, NOX4, NPAS3, NPEPPS, NR3C1, NSD1, NSD3, NTRK2, NUDC, NUP153, NUP42, NUP50, NUP54, NUP98, OAT, OGA, OMA1, OPTN, ORC4, OXCT1, PAIP2, PAN3, PARD3, PATL1, PCCA, PCM1, PCMTD1, PCNT, PCNX1, PDE4D, PDE7B, PDE8A, PDGFRL, PDHX, PDK1, PDLIM5, PDS5A, PEAK1, PHACTR4, PHC3, PHF20, PHF21A, PHKB, PHLDB2, PIAS1, PIAS2, PICALM, PIK3C2A, PIK3C3, PIK3R1, PIKFYVE, PKN2, PLCE1, PLEKHH2, PLEKHM2, PLEKHM3, PLIN4, PLOD2, PLPBP, PLXNC1, PMS1, PNN, POC1B, POLI, POLR3C, POM121, PPA2, PPFIA1, PPHLN1, PPP3CB, PPP3CC, PPP4R1, PPP4R3A, PPP6R2, PPP6R3, PPWD1, PRDM2, PRDM5, PRELID2, PREX2, PRKD3, PRMT5, PRRC2C, PRUNE1, PSD3, PSMA7, PSMB1, PSMD5, PTK2, PTP4A2, PTPN12, PTPN13, PTPN22, PTPRA, PTPRM, PUM1, PXYLP1, QKI, QSER1, R3HDM1, RAB23, RAB2A, RAB3IP, RAB6A, RAD23B, RAD54L2, RALBP1, RANBP17, RANBP2, RANBP9, RARS1, RASA2, RBM23, RBM33, RBM39, RBM6, RBMS2, RC3H1, RCL1, RELL1, REPS1, RERE, REXO4, RFC1, RHBDD1, RHOBTB3, RICTOR, RILPL1, RIMS1, RIPK1, RLF, RNASEH2B, RNF10, RNF13, RNF138, RNF168, RNF19A, RNF19B, RNF217, RNF38, RPAP2, RPRD1B, RPS6KB1, RPS6KC1, RREB1, RSF1, RSL1D1, RSRC1, RSU1, RTN4, RUFY2, RUNX1, RUNX1T1, RUSC2, RYK, SAFB2, SAMD4A, SANBR, SAR1A, SATB1, SATB2, SBDS, SBF2, SCAF11, SCAF8, SCAP, SCLT1, SCMH1, SCYL2, SDCCAG8, SDHAF2, SEC11A, SEC24B, SEC31A, SEC62, SEC63, SELENOI, SEMA3C, SENP2, SENP6, SEPTIN10, SERPINE2, SESTD1, SETBP1, SETD2, SETD3, SETDB2, SH3PXD2A, SHANK3, SHOC2, SHPRH, SIRT5, SKIL, SLAIN2, SLC15A4, SLC25A16, SLC25A24, SLC30A7, SLC33A1, SLC37A3, SLC38A9, SLC39A8, SLC41A2, SLC43A1, SLC45A4, SLC8A1, SLF2, SLK, SLTM, SMAD2, SMAD5, SMARCA5, SMC3, SNRK, SNX13, SNX14, SNX25, SOBP, SORBS1, SOS2, SOX13, SOX5, SP100, SP3, SPAG16, SPAG9, SPAST, SPATA6, SPATA7, SPECC1, SPG11, SPG21, SPICE1, SPIDR, SPPL3, SRBD1, SRCAP, SRSF4, SSH2, STAM, STAU2, STK3, STK39, STRN3, STT3B, STX6, SUCLG2, SUCO, SWT1, SYNE1, SYNE2, TAB2, TAF2, TASOR, TASP1, TBC1D1, TBCD, TBCEL, TBCK, TDRD3, TENT2, TERF2, TET1, TET2, TEX9, TGFBR3, TIMMDC1, TJP1, TLK1, TLL1, TLR6, TMED2, TMEM116, TMEM138, TMEM161B, TMEM165, TMEM245, TMOD3, TNPO3, TOP1, TPST1, TRIM33, TRIP12, TRNT1, TRPC1, TRPM7, TRPS1, TRUB1, TSN, TTBK2, TTC3, TTC39C, TTLL1, TUBGCP3, TULP4, TUT4, TUT7, UBA2, UBAC2, UBAP2, UBAP2L, UBE2G1, UBE2K, UBE2Q2, UBE3A, UBE4B, UBQLN1, UBR1, UBR2, UBR5, UBXN2A, UBXN7, UGGT2, UGP2, UHRF2, UIMC1, UPF2, USP25, USP3, USP33, USP48, USP7, UTP18, UTRN, VAMP3, VAPA, VAPB, VCAN, VCL, VKORC1, VMP1, VPS13C, VPS13D, VRK1, WAC, WDR1, WDR20, WDR41, WDR7, WWC3, XPNPEP3, XPO1, XRN2, XYLT1, YAF2, YPEL2, YTHDF2, YY1AP1, ZBTB1, ZBTB11, ZBTB20, ZBTB44, ZBTB46, ZC3H14, ZCCHC2, ZCCHC4, ZCCHC7, ZDHHC21, ZEB1, ZFAND6, ZFHX3, ZFPM2, ZFX, ZFY, ZKSCAN1, ZMYM4, ZMYM5, ZNF124, ZNF133, ZNF148, ZNF208, ZNF236, ZNF292, ZNF394, ZNF430, ZNF451, ZNF514, ZNF532, ZNF609, ZNF638, ZNF652, ZNF680, ZNF766, ZNF800, ZNF81, ZNF827, ZNF841, ZNF91, ZRANB1, ZSWIM6, ZZZ3

Column: BMRI2020-7165893.nxml--Gene_symbol
Caption: of the top 10 circRNAs showing the significant upregulation or downregulation are shown in **Table 2**  The top 10 circRNAs with the significant upregulation or downregulationFAT3LMO7AFF2DLC1SATB2GLIS3CLIP1SATB1RUNX1GRHPRUTRNPLIN4MTUS1GIN1UBAP2LNFIBPARD3ABI3BPRPS6KB1
Genes (19): ABI3BP, AFF2, CLIP1, DLC1, FAT3, GIN1, GLIS3, GRHPR, LMO7, MTUS1, NFIB, PARD3, PLIN4, RPS6KB1, RUNX1, SATB1, SATB2, UBAP2L, UTRN
